Gene lists read by software from the paper's tables and supplementary files (Rummagene). Names were converted to human gene symbols, whatever the organism studied; row order is not kept.

Genes (1664): KLHDC10, COIL, COX11, TFIP11, HIP1R, SUV39H2, KLHL32, CAB39, HEATR5A, TRIOBP, WWC3, NKAIN2, ATRNL1, TMEM35A, STAU2, SELENOF, ZNF655, ABLIM3, ATP8B2, TBC1D22B, DNMT3B, ZW10, RIMS2, ADAMTS18, DYNLT5, RABEP1, MBOAT2, GSPT1, ARSD, CLOCK, CEP83, DNAI1, SPTSSA, LIN54, LRRC8D, HERC3, KXD1, CCT2, DNAJC8, SLC71A1, PARPBP, FERMT1, KMT5B, PFKFB2, AXIN2, ZBTB34, PDGFRA, VTCN1, ZNF367, GDAP2, RUNX1, ZNF347, UBE2K, SLC35F1, PM20D2, PRKD3, ALB, DPY19L3, ARL15, ARL13B, OSBP2, PKHD1, SMC6, RIOX1, PDGFC, DST, TCF7L2, NTRK2, DNM1, EXOSC10, ANGPT2, HMGB1, VPS13C, PIK3C3, VCF1, CLCC1, TENM4, IPMK, RNASEL, DENND4A, SMARCA2, ASXL2, ZNF398, PPM1B, STK17A, WBP1L, GRHL1, YPEL3, MRPL19, ZNF148, ZFP62, ZNF704, PRIM2, MMAA, TRMT13, CFAP69, CASP4, PDIK1L, SLC2A3, TRIM9, CFAP58, EPDR1, TIAL1, PPP3CB, GPBP1, CXCL11, SYTL4, H2AZ2, ILRUN, BTG3, PUS7L, PYROXD1, KLHL15, RNF8, ZCCHC3, RBM8A, NAP1L1, FAM149B1, DIPK2A, PATZ1, RAB5A, ZNF709, DR1, MGME1, MNMIP1, SERTAD3, CCND2, CYLC2, RNF103, SAR1A, TJP1, F3, TPM3, EFS, DDX51, IL13RA1, MINPP1, CNIH3, MEX3C, HHIPL1, ABTB2, ACIN1, TSC22D2, DNAJC3, GCLC, ELAPOR1, CTDSP1, GPR137B, VDAC1, CEP72, TESC, RASA1, SRGAP3, BEX1, SLF1, BBOF1, SPOUT1, NAAA, SNRPD3, YAP1, SLC60A1, KCMF1, EBF3, TARDBP, PHF11, CYREN, CTIF, GTF3C1, ANK3, HDHD2, NFKBIZ, HDIP1, SLC10A7, TNFSF4, FOXRED2, PHF8, RBFOX2, FAM171B, NDUFA10, ACAD8, GNG2, ZNF212, RAD51C, SLC46A3, SYNJ1, XPO6, BUB3, MBNL1, TNS1, ERBB2, ANKRD50, SPIDR, GAB1, HSF2, NR2C1, MRPL18, TRAF5, MOSPD2, CEP128, EP300, RFESD, CEP78, CISD3, NRK, BBX, GNL3L, CRIM1, SCPEP1, ARHGAP12, RGS4, CCNG1, SGMS1, TMEM243, SNTB1, OCRL, CTSF, KCNJ2, SPATA6L, PCYT1A, LRRK2, ECHDC2, USP15, PELI3, SNIP1, CCPG1, PRPF40B, LRRC20, CTNND2, MED14, BLZF1, VPS13D, MMP26, BBS1, SPATA1, ZNF451, BBS9, SLC39A8, RPS6KA5, DDX3X, UFM1, VPS13A, EHMT1, CALD1, XYLT1, EFCAB5, CNTN4, ZSCAN30, SAP30L, SULT1E1, GCNT3, PDE1A, AK2, GRWD1, LRRIQ3, JAG1, GALNT13, TOX4, ERCC6L2, CHODL, GALE, BCL2L10, IHO1, STXBP3, SMIM12, LRR1, SEC24C, SSX2IP, IKBKE, PTGFRN, EPHA5, UBE3B, NDUFC2, COPZ1, STRN, SUCO, GABPA, LIPG, KIAA0586, CDS2, MRC2, PPFIA1, PNLIPRP3, TCP1, PRKX, FNDC3B, UGT1A6, CACYBP, MAP2K6, PFN2, SOS1, SLC35B4, VPS13B, AP3S2, NRXN3, SLC2A12, PDCD6, PATL1, FCGR2B, SLC26A2, ECHS1, KCNA1, EBF2, RAD51AP1, FRA10AC1, PCK2, PAIP1, TMEM208, SF3B6, TRIQK, OSBPL11, TMBIM4, TLL2, EFR3A, SLC2A5, APOL4, NT5DC2, RNF157, FRS2, RANBP17, DEPDC1, CLIP1, MYEF2, KIRREL1, FAM3C, IPO7, KCNH7, PLEKHS1, RASGRP3, HACE1, ADPRH, ZSCAN32, AXL, WASF3, NXT2, CALCB, WDR6, TMEM131L, ABHD14B, SLC25A26, NUDT4, LSMEM1, IQUB, SDC4, RAG1, CSDE1, PRXL2B, GNPDA2, FAM135A, FBXL4, PODN, CBLN2, SLC27A2, PCMTD2, LETM1, ACTL6A, SULT1C2, SAFB2, KLF3, PRKAR2A, TCIM, RAB11FIP5, TPM2, DUSP14, OGG1, TRMT10B, FGFR3, RTKN2, IREB2, TSEN54, MTHFD2L, RNF138, GSE1, WBP4, MLLT3, CREBL2, GPALPP1, PNOC, MPL, EML5, FGFR2, RAD51B, ELSPBP1, MAP4K3, UBE2H, RPL36A, EPHX2, RGS12, ZNF559, EGFR, ARID4A, MLLT6, COL8A2, SLMAP, AKR7A2, CNR1, MXRA8, PRKAR1A, CORIN, RAB11FIP2, ACACB, GPRIN3, RNF4, ZNF570, USP32, SMAP2, SMARCC2, FCHSD2, CP, FER1L5, MACIR, SRP19, DUSP10, OGA, MYADM, KLHL28, VWA5A, CCDC191, SACK1H, TASOR2, ZNF738, RBBP8, RIT1, MBNL2, IDH3G, SOCS7, PPP1R27, USP53, PFKFB4, BLOC1S6, MYG1, SIRPB1, IFT38, UBQLN1, CD46, KIF11, PDE4D, CASP7, ZWILCH, UBR1, FXYD6, SOWAHA, RNFT1, PRKACB, AMD1, ATP9B, CCDC69, ZNF589, APOBEC4, ATP7A, MINAR1, SP100, PHKB, E2F5, ZSCAN29, HS6ST2, ANKLE2, SEC22B, STK39, TRUB1, CTNNA3, CACNB2, WDR7, PCGF1, HSDL2, ALDH5A1, PCTP, TCP11L2, OLFML2B, STK24, RRP12, ANXA7, DISC1, KIT, CDH1, GTF2A2, C1QTNF7, CALCOCO2, MAP2K4, ST13, GORASP2, GLS, EGLN3, VPS35, LEMD3, SBF2, CCDC110, KCTD1, NFATC3, NAXD, TXNDC17, EDNRB, RFC4, MOSPD1, KCNIP1, BUD23, RNF187, SAFB, KBTBD8, ABCA9, HAPSTR1, CEP76, C1RL, KLHL42, BTBD3, SUPT7L, HNRNPAB, C6orf47, MR1, GCNT1, ZFP36L1, RAB38, CAMK2N1, VCP, ZNF93, PBX1, REEP3, TOR1AIP1, GPR158, COMMD4, GANC, UBA6, FMOD, CCNI, UHRF2, EPB41L4B, ELOVL5, PPP6C, MAN1A2, CCDC8, FBLIM1, OLR1, PPP6R3, STAT6, HDAC9, PARVG, PDE7A, ASTN1, ZCCHC2, LGI2, ADAM28, SRPK2, TXNRD1, DNAJC5, TTC39B, ZCCHC4, EPM2AIP1, SFTPB, LRRK1, CHERP, GEM, UBL5, ANK2, TRIM8, ZNF280B, PTPN9, ZNF611, ZDHHC23, INPPL1, ANKRD34C, TSPAN14, SATB1, MEX3D, NAMPT, NCOA3, TTC8, CALHM4, CTPS2, TRNT1, RBM38, TMED3, NRG1, AHR, CHPT1, TSPAN16, RNF217, THAP10, ADAM11, TRIM37, POLR3F, KDM7A, RAF1, SEC63, RAB3D, ALG6, VSIG4, TAF5L, BTC, MEF2C, ZDHHC15, EDEM3, HMBOX1, RNF7, RBBP6, ADCYAP1, NDEL1, FJX1, CX3CL1, EXPH5, JPH1, ODF2L, HTRA3, CCDC85A, RBL2, ODAD4, PDX1, LYST, DACH2, SKP1, ARB2A, DICER1, CTH, ZC3H12C, PARP11, FNTB, PLLP, RC3H2, GPN3, MAPK1IP1L, PTPRK, CMKLR1, KLF2, PLEKHH2, BTN3A2, CABYR, JAKMIP3, LRRCC1, ATPAF2, GNA11, MRPL58, PRR23E, MORN2, COQ9, DOCK5, OTUD4, UBFD1, TDRKH, TBC1D5, EPHA10, IPO5, SLC25A28, ATP6V1A, NUDT19, TAGLN3, TIMCC, KHDRBS3, TCEA2, ARNT, SCEL, SOX12, EPS15, MEIS1, CYP4X1, GPM6A, TTC23L, MUC20, CEACAM1, TMEM230, MATR3, CD302, MASP1, DCLRE1C, AQP9, HNRNPLL, ST8SIA4, PHC2, EHF, AJUBA, ARHGAP42, ZNF800, ATP6V1B2, KICS2, ZNF230, DPH6, ZNF510, PLPP4, ENC1, SIPA1L1, CAMSAP2, TLN2, WSB1, ATP8A1, RTN2, SLC3A1, NBPF8, GPRIN2, PAPSS2, ALG9, POGLUT2, SPATS2, YRDC, ANKDD1A, CEMIP2, HNMT, GMIP, EPB41L1, OSBPL9, ZNF496, RGMA, UPP1, FCMR, MASTL, MAP4, STARD7, UBE2D1, EXOSC9, EIF4G3, NREP, VLDLR, BNIPL, FRYL, SYPL1, SLC9C2, HOXA9, GLI3, SIGLEC15, FAM234A, ZNHIT3, MORC2, INO80, GMFB, PLOD3, BBS2, REG3G, CHCHD1, NPL, TAPT1, CTSB, SMG1, KCTD12, ZNF341, AMDHD1, CCN2, TNKS, SLC22A16, TCERG1L, SLC25A46, SEC16A, ARHGAP5, OSTM1, KCNH5, FIBP, TRIM2, SH3BGRL2, EPC2, STAMBP, BHMT2, RNF145, TIFAB, MYO1C, NDUFS1, MAT2A, UBE2Z, PABIR1, RUVBL1, DCPH1, SRXN1, PRP4K, MIER3, CTDSPL, USP35, UQCRC2, NUMA1, TBL1XR1, SPG7, TOMM20, ANKIB1, UBTD2, CYP39A1, NOTCH2, SRPK1, GPNMB, CD44, NEURL1, ZSWIM5, LACTB2, PTPMT1, GATAD1, POU2F3, TBC1D22A, ALDH3B2, BCAR3, UBE2W, ARRDC1, PROSER2, CPS1, COPS8, TMT1A, ATP8B3, DMRT1, ARFGAP1, TMPO, ZHX2, B3GAT2, KRTCAP2, SLC25A17, WEE1, PDSS2, ANO4, MYO3A, RCOR1, SEC11C, GTSE1, TLR7, PPARGC1A, HMGCL, TRUB2, SMPD3, POGZ, DYRK1A, AVPR1A, CMTM6, REV3L, CLCN4, GNAS, SEH1L, ITPRID1, REXO2, PPP1R9A, NCOA2, EIF4B, ZNF407, SPINK5, LPP, FNDC3A, GIGYF2, RANBP9, CCDC88A, ANKRD28, RER1, NSFL1C, SSH2, SCN5A, MAFB, ADAT2, ORAI3, FBN1, SLC43A3, LCK, RIPK3, COL5A1, TMCC3, BCL7B, LRBA, YBX3, EMSY, TUBGCP6, POLR3H, YBX1, POFUT4, NEDD9, STOX2, ZNF662, PIGZ, HP1BP3, CTNNBL1, DENND3, ORMDL3, PTH2R, CLEC4E, RAB1A, ETV6, DBI, ANKRD37, SULT1C4, TRIM46, CEP57, EIF4H, PKNOX1, CA12, AKIP1, IL1RAP, COX6A1, TRIAP1, RYK, LRIG3, ZCCHC24, CYP19A1, CDC42SE2, NTAN1, DNAI4, ITM2B, UPK1B, FANCI, THUMPD3, RRAS, NRG3, MYO5C, ZBTB14, NUP160, AKAP7, AKAP11, FGF12, ERLIN1, DYNC1LI2, DLC1, HECTD2, TGFBR3, DNAJC16, PTGER3, ERICH3, TRIB2, ZNF276, PHLDB2, OTUD6B, HAGH, NUP88, SUFU, DPAGT1, MEF2D, RTP1, SRD5A1, CIMIP2B, IL10RB, LMO4, UNG, ABHD12, RAB3GAP1, DAPK2, NIPSNAP2, MYLK, HIF1A, WDFY2, FKTN, ATP1B3, ABCC9, AGPAT1, RNF43, PRPF38B, RBPJ, KCTD18, RBM18, DNAAF4, ATXN7L1, PODNL1, GTF2I, ADD2, WDTC1, NOVA1, GRIK3, DRC8, SLC12A8, RABGAP1, CTNNB1, SUCLG1, MTMR4, TRIM4, C6orf163, MTRFR, LSM14B, KIF5C, DHX35, PCGF2, CNOT6L, LAPTM4A, JADE2, FIGN, VGLL4, MAPDA, DECR2, WIPF1, PPTC7, TRAPPC8, ITM2C, BCKDK, RAB2B, SORT1, BAALC, TOM1L1, EDA, PIAS3, NSMCE4A, SYN2, TEK, RBFOX1, HHEX, NEK6, NT5C3B, GABRB1, SLITRK5, MSS51, MLH3, ZNF587, FBXO9, CLCN6, SLC22A25, RB1CC1, IL16, SCOC, FLRT2, PCID2, INSR, ASIC1, DFFA, CATSPERT, KLHL20, IFT122, CDK5RAP2, ZFP30, LIPA, PPP2R1B, TSPYL1, TAF4, CYRIA, PLEKHH1, STAM2, ACOT11, PTEN, PPP2R5E, PTHLH, NIFK, ABI3BP, SUMO1, SEPTIN6, BATF2, CSMD1, TEX2, LARP6, NDUFAF7, KPNA4, CCDC91, ZNF747, ZNF84, IGSF1, PDXDC1, FBXL7, GLUD1, TK1, AR, FLT1, TAF15, LAMA3, BLOC1S5, SLC25A25, MED26, TSPOAP1, PDZD2, LGR6, DEFB129, SPART, ZNF160, PAOX, ZBTB3, CFAP97, IMPACT, UBL3, NOAZFP, UTP15, MAPKAPK3, PRRX1, ABI1, UPRT, SCLY, AQP3, NEO1, EGLN2, GPATCH2L, CPSF6, PLPP1, VPS18, TTC33, ZNF551, CSF1R, DIRAS2, ZCWPW2, PTPRZ1, R3HDM1, ENDOD1, PCDHB4, FGF1, ATG3, CTTNBP2NL, LRRC37A2, SH2D6, PNPT1, SLFNL1, ARMCX3, CSTPP1, CYP3A43, TGFA, DRG1, SSTR2, KHDC4, HTR2A, TRRAP, PURA, STXBP5, ACD, GPRC5C, NT5C2, TLK1, PLSCR1, RGS7, PITPNC1, CCT5, TRAPPC13, ABCC3, KLF4, TMEM132B, ADAMTS9, CETN3, ABHD17B, MAP3K1, CAD, PEX7, HNRNPUL1, IGF2R, PHC3, HADHA, NIPSNAP3B, ADCK1, PTPRO, TMEM50B, LNPEP, CLN5, ROBO1, DDX42, CD2, CSNK1E, SPIN1, CDCP1, TTN, ATG4A, ZBTB47, YPEL5, CREB3L1, SHOX2, UBE2D3, KGD4, ARCN1, ELP2, ACP1, FRAS1, SHROOM3, MAP3K7CL, PTGES3, HLA-F, MED23, YDJC, LPIN1, C11orf21, KLHL4, SANBR, HIVEP2, GPAM, L3MBTL1, ARID4B, CCDC117, ESCO2, LCA5, TNFRSF11B, ZNF804A, SORBS2, PIANP, HCFC2, HLA-A, ZNF304, FBXO31, PSMA2, SMURF2, SLC39A3, COPA, SPAG1, TMEM25, GABRB3, SEC22A, SLC25A27, FBXO34, POU6F1, EZR, NDFIP2, DEDD, FBXL3, UBP1, CLSTN2, PASK, SLC45A2, UBAP2L, WDR82, SEMA3A, TTLL12, FGD6, ZFP90, AP3S1, RBM3, ST7, PTPRE, FIRRM, ADGRA3, CPEB1, IDH1, FOXP2, ZFPM2, ZSWIM8, CDK2, NKIRAS1, PARD6B, NRIP1, HMG20B, ZBTB2, PLA2G1B, ALOXE3, GOLGA1, SRP54, EOMES, ZNF326, PSME4, PTPRG, CHD2, MTERF1, POSTN, PWWP2A, FKBP15, XPNPEP1, NOL8, VPS54, ATP5PB, PRDM6, FBXO33, SRGN, HEXIM1, MARCHF7, OGT, TWF1, MRPL27, GNG12, PDE8A, PDE7B, PARK7, AQP1, PBX3, GLP1R, NSD3, MC2R, VCAM1, NCOA1, FBXO28, TLL1, GOSR2, DMC1, KPNA6, FOXH1, HELLS, REEP1, LSM14A, TWIST1, LGALSL, GLRB, CDH3, SNX13, JMY, UBE2E3, PCSK6, LILRA1, ATPAF1, LHX3, COG1, PALLD, COL9A2, SIM2, FBXO30, NKAPD1, ZIC2, SMC2, ACSL3, SNRK, SPINDOC, GUF1, LRRFIP1, PID1, ZNF527, BCCIP, DAB2, WDFY3, PPCS, RHOT1, ATP12A, CYP2S1, SMCO4, MAGI3, HOXD8, SYT9, PABPC4, KCNS2, DPP10, QKI, PCDH18, AGGF1, KCNMB1, C9orf78, ANKRD16, DYNC1I1, CD47, TMEM14B, NR1I2, SNCA, PHF20L1, PI4K2A, ANKRD44, SORBS3, NCAM1, ITPR1, UQCRQ, NDUFS4, BZW2, FZD8, STK40, SNX6, ABHD4, NTRK3, NEDD4, JTB, NFATC1, KLLN, POT1, CHID1, BAZ1B, GSTCD, GOLGA8A, CFHR2, PCDHAC1, FGD4, ANXA5, ITGA2, ANKRD10, TIMM23, CBX2, RNF14, ADD3, LCORL, ATXN1, CCL16, GCM2, THNSL2, ALCAM, PDIA4, UQCC1, LRRC41, AXDND1, ID4, TRAPPC10, MRPL35, SLC12A6, ZNF281, SEMA6A, ZCWPW1, PLEKHA8, MLLT10, CHRNA6, MIGA1, IGF2BP3, SYT13, SEPHS1, ARID2, SLC23A2, SCD5, ECE1, SIX4, KRABD5, POLDIP2, CCNE2, AGO3, VPS4B, CUL4B, TMTC3, CLSTN1, SRSF2, DNAJA4, PCDHB5, BBOX1, KCND2, SCP2, PIWIL1, C22orf31, UTP4, RCN2, ATP9A, TPPP3, EPHA4, TTPAL, ARHGEF10L, TMEM260, SPRYD7, WDR70, DOCK4, AHCTF1, MME, TFAP2A, AEBP2, PARP15, PTBP2, SNAPC3, TOMM70, TRAFD1, GPR173, SENP6, SLC35D2, KIAA0513, PTPRC, LDB2, PSEN1, CPAMD8, FAM216B, PDCD7, NBEA, RSU1, ZFAND4, EYA4, HMGCS1, SLC22A3, RTL9, MCM5, METTL21A, CYP21A2, CAMLG, SYT15, FMN1, DELE1, KLF6, PLXDC2, EVA1A, EPM2A, PHF14, WASF2, PATJ, SH3KBP1, ZSCAN22, TNFAIP3, KIF15, CCDC40, CDC42, ANXA13, DEUP1, ZNF627, NDFIP1, ZNF223, H2AJ, UBOX5, BRWD3, ZBTB4, FNBP1, HNRNPR, CPXM1, SON, FARP1, SF3B1, LST1, ZNF365, CAP1, CCDC43, MARCHF5, YLPM1, TRPC3, RLF, SLC12A5, FBP1, VPS52, CD86, SH3BP4, ARF6, GMPR, PTPN13, WWP2, PTGER2, EPB41L5, CLASP2, ACACA, EIF1B, SLC30A5, GNG10, HLF, HNRNPA1, SPICE1, CPEB4, SMPX, RORA, SLC40A1, PCDH9, LRRFIP2, KLHL18, RTN4IP1, USP24, RAP1A, DOP1A, RNF6, GRM1, DUSP5, FAM120C, TCTA, PHF2, UBASH3B, CNOT6, HMGN2, YWHAB, PPP1R10, TMEM248, ICE2, DLL1, DIDO1, SHMT1, INPP5F, TBC1D9B, DNAJC1, DTD1, ELOVL1, ADNP, TSC22D3, ASXL1, WBP2, SHC1, SLC2A13, CADM2, CEP68, PLCB1, POFUT1, TIPARP, PIEZO2, PTCD2, MTRF1, SFXN2, TBPL1, UBE4B, BIVM, FCGR2A, CAMKK2, AS3MT, SGCD, DCUN1D4, NAE1, TLE3, NR3C1, DIP2C, COG3, RBM4B, TMEM64, FAM8A1, ADAMTS4, ATM, TMEM38B, XYLT2, PIGF, PHF19, TAF1, ZNF501, INPP5D, NRP1, KREMEN1, CTNNA1, GIT2, KLK10, MAK16, KCNH8, PTGDR2, TTLL11, C2CD5, ADAMDEC1, ATP13A1, RXFP1, ZNF322, TOR1B, CAMK2G, TMEM53, COQ10B, ITSN1, SNRPN, FAM117B, SCAF8, SEMA6D, ERICH1, RAB5C, ZNF169, WDR5B, IFNAR2, ERGIC1, RAB9A, MSRB2, AP2M1, ZRANB2, CABIN1, BRWD1, THBS1, SHISA3, PEAK1, LPAR3, PACSIN2, PPFIA4, RBM15, MKI67, GAPDH, CRB1, UTRN, TRADD, CA13, MED9, WDR27, KLHDC2, TRPM8, MYRF, ABCC5, PGCKA1, SEC23IP, PIK3C2A, PTPN18, GREB1, DNMBP, EIF2AK4, NSUN7, CC2D1B, PDE5A, PRSS23, FAM229B, PLEKHA6, SOCS5, DZIP3, MYDGF, MARK1, ARFGEF1, ARFGEF2, DDX18, COL5A2, ZNF592, ZBTB35, PHF7, USP6, EOLA1, B4GALT7, FCAR, SCML4, RAB5B, GPX2, IPO11, HABP2, CYP1A2, IRF2, GPHN, ZC3HAV1L, POLE3, KTN1, PYHIN1, MAP10, ANKRD13C, UQCRB, ZNF540, TPP1, IGF2BP2, FLT4, SYNCRIP, SRSF3, CHMP4A, NFS1, SNX5, ESR1, PEX3, SCLT1, PSMC3IP, KCTD5, TTC23, ENSA, PCLAF, HOXD13, ADAMTS13, PRR14L, IMMP2L, THBD, FBXL12
Column: pone.0022508.s007.xls-Tissue_7A-miR-18atgts_M

Genes (174): KCNA1, KCNH7, NOTCH2, GIGYF2, RGS4, FNDC3B, ESCO2, MBOAT2, TNFAIP3, CDC42, ORAI3, SH3BP4, ATXN1, AEBP2, ABTB2, FOSL2, BTG3, CCND2, CDK19, ATXN7L1, UQCRB, SLC35E1, NUFIP2, HEATR5A, IGF2BP2, DIRAS2, CCDC88A, CREBL2, MEF2D, MAP3K20, ZNF618, FCHSD2, CANX, FAM216B, MBNL1, CLCC1, CDK2, TRIM2, ADAT2, PTGFRN, MYLK, NFAT5, TRIOBP, ADD3, TEX2, PIAS3, KDM5B, CSRNP3, IGSF3, CRIM1, PHC3, NEDD9, LMO4, FRS2, HMBOX1, PCMTD2, ETV6, NR3C1, NEDD4, HIF1A, LIN54, ZBTB4, PATJ, CTDSPL, HEG1, EPB41L1, NCOA1, ZBTB47, ANKRD50, HMGCS1, TMEM248, ESR1, KLHL20, NAV1, THBD, LSM14B, MYO1C, TNRC6B, DSC3, TRAPPC8, USP24, MTF1, UBE2G1, ANK3, SMAP2, PHF2, KCNJ2, SATB1, ZC3H12C, GLRB, FRYL, BHLHE22, PHF19, ZFP62, C1orf21, BEND3, ERI1, ENC1, ASXL2, ZCCHC3, ATP8A1, IGF1, SUCO, PAPPA, KIT, NXT2, RAB5C, UBE2Z, FNBP1, MACIR, IRF2, CADM2, TTPAL, RCOR1, BRWD3, SIM2, RABGAP1, TMEM170B, STK4, UBTD2, XYLT2, SLC12A6, ATM, FAM3C, FAM229B, ATP13A1, ROBO2, NKTR, GCLC, PDE4D, TBPL1, MIGA1, RAB22A, SLC6A6, GIT2, SORBS2, ZBTB44, CLCN4, PARD6B, ALCAM, KCTD16, CCN2, OLFML2B, ZCCHC4, ZNF367, DUSP16, RIMKLA, RNF4, ANKRD52, TRIB2, DICER1, ZNF704, PSME3IP1, EHMT1, CEMIP2, XYLT1, ANKRD13C, PSD3, MARCHF5, NACC1, PDZD2, LRRFIP1, CAMKK2, NREP, MAP3K1, FBXL3, RUNX1, KPNA6, KCMF1, RAB11FIP2, STAM2, DIP2C, HMG20B, SMAD2
Column: pone.0022508.s007.xls-Tissue_7A-miR-18atgts_TS; pone.0022508.s007.xls-Tissue_7A-miR-18btgts_TS

Genes (1639): OCRL, CNOT6, ACD, ABCA9, HDAC1, CYB5B, PCMTD2, WWC3, SMCO4, DUSP14, RPS6KA5, LSMEM1, YWHAB, GCLC, SNRPN, DOCK5, COA3, PLEKHH1, AKR7A2, ESD, GABRB3, RTN2, SEC16A, CEP76, SCOC, CD302, TEK, SOS1, PTBP2, TTPAL, MAPKAPK3, GANC, ORAI3, ZBTB4, NCAM1, LIN54, GTF2I, SRP54, ITPRID1, DDX3X, ERGIC1, ZNF747, RYK, RAB5A, WASF2, IDH3G, RNF187, PPP1R9A, RIOX1, SIPA1L1, NUP160, KCNA1, VSIG4, FBXO34, LRRC20, PLA2G1B, RC3H2, MATR3, EGLN3, NRXN3, NKAPD1, ZFP36L1, CBLN2, NCOA2, NPL, HSPA8, IPO7, EBF2, WBP2, GRWD1, SEC22B, ARSD, NEK6, TBL1XR1, HMG20B, SYTL4, LGI2, MARCHF7, CHD2, TRIM37, ARMCX4, MSRB2, ANKRD13C, SNIP1, GTSE1, MED26, KIF3B, UBTD2, ATXN1, CYP21A2, GUF1, PPARGC1A, MTRF1, RAF1, AXDND1, C2CD5, TMEM92, BAALC, MINPP1, PCTP, PHF2, PSMB5, STAMBP, SFTPB, TMEM131L, WASF3, SNX5, ADD3, INSR, EXPH5, CAV2, BTG3, DYNLT5, MORN2, BUD23, TCERG1L, TLL1, C1QC, SPRYD7, PHC3, IGF2R, PDXDC1, MIGA1, ENC1, UBE3B, IMMP2L, LHX3, DOK3, THBS1, CHID1, FCGR2B, ZNF589, BICRAL, NIFK, CSF1R, HDAC9, PATL1, KIF15, EFR3A, PPTC7, SGCD, ALG6, PFN2, RBM8A, ZDHHC23, CLN5, SULT1C2, DENND4A, KCTD1, KBTBD8, COX11, KXD1, DTD2, L3MBTL1, ECHDC2, HNMT, CA12, SYN2, ABTB2, PDXK, FBXL7, NDUFS1, ARID4A, LRRFIP2, ZC3H12C, MEIS1, FBXO9, KLF3, TRIQK, H2AJ, NRG3, ZNF230, ANKLE2, SUFU, HECTD2, AGPAT1, WIPF1, PROSER2, HADHA, VCAM1, RPL36A, TRAPPC8, PTPRZ1, LDB2, ANKRD10, TWIST1, TGFBR3, NDEL1, UBAP2L, WDTC1, DPAGT1, MYO5C, UGT1A6, ATP13A1, MYEF2, LRRIQ3, HHEX, POSTN, PDX1, JAG1, PHF8, TBPL1, PNLIPRP3, CTNNB1, TRRAP, ZCWPW2, FAM149B1, NEDD4, MAP3K7CL, MGME1, LILRA1, FCMR, GRIK3, KPNA6, MYO9A, HDHD2, NDUFA10, CP, CEMIP2, TNFRSF11B, SGMS1, NRIP1, NDUFS4, GNG10, IL16, PLSCR1, XYLT2, AP2M1, ABHD12, SPG7, FCAR, FBXL4, GMIP, ZCCHC2, ZNF281, MC2R, BRWD3, RNF7, SLC40A1, FIBP, RAB8B, TSEN54, ABHD14B, TRAPPC10, ATP6V1A, EPB41L5, AHCTF1, EDNRB, BTN3A2, TMCC3, DNAJA4, NSD3, PTEN, PPP3CB, PLPP3, TMEM243, CTPS2, HAND1, AXIN2, ZNF365, EFS, ARL15, CAMLG, MRC2, ZNF800, PRR14L, ZNF662, OSTM1, ZDHHC15, EPM2AIP1, SRPK2, ANK2, SRD5A3, CCDC85A, SCPEP1, BUB3, CPEB1, CCDC88A, HNRNPAB, GOLGA1, MNMIP1, TASOR2, CRIM1, FNBP1, RER1, RAD51AP1, CFAP97, PTH2R, EXOSC10, SSX2IP, CLEC4E, UBOX5, USP15, VPS4B, CX3CL1, PCDH18, VPS13C, PEAK1, UHRF2, EPB41L4B, SCML4, SIRPB1, PCK2, FAM229B, UBE2E3, POU6F1, TLL2, TRAFD1, ITSN1, POT1, RIF1, FNTB, GLP1R, CABYR, DNAI1, RBPJ, PTPMT1, ATP8A2, TARDBP, C6orf163, BLOC1S6, SNCAIP, RTN4IP1, ZNF326, CHMP4A, STRN, SPAG16, TMEM248, TAF15, TTC8, SBF2, MRPL27, PASK, NBEA, FGD4, EIF4H, NIPSNAP2, SEC11C, LRBA, ZNF551, RAB11FIP2, FBXO30, GRIA2, XPO6, CEACAM1, CNTN4, SLMAP, QKI, CREB3L1, RUVBL1, KCMF1, DTD1, FRS2, GPR158, ZNF84, TRIM46, AJUBA, TGFB3, GAPDH, KCNJ2, GMFB, NOTCH2, FCGR2A, ABI3BP, HNRNPUL1, ITM2C, ZNF451, EGFR, RNF217, PARP15, TLK1, ERCC6L2, ST8SIA4, ACP1, GREB1, DMC1, CTNND2, DNAI4, CYP3A43, MYDGF, TRNT1, HABP2, ODF2L, MORC2, SULT1C4, TMEM35A, ZNF322, HELLS, SP100, RNF14, DNAJC3, DNMT3B, PTHLH, SERTAD3, ARID4B, COIL, KCNS2, ZFP30, DIDO1, NFS1, DHRS3, SYPL1, EIF1B, MTRFR, TBC1D9B, LGALS8, UBQLN1, NKAIN2, KIAA0513, EPHA10, GPAM, SHOX2, CORIN, NTAN1, IQUB, RAB3D, CAB39, ATP12A, SF3B1, NAMPT, JAKMIP3, PRRX1, COG3, ALOXE3, TMED3, MYADM, EPB41L1, MAP7D3, LARP6, ZCCHC4, PTPRO, HEXIM1, CCN2, CSNK1E, OLR1, BLOC1S5, PLXDC2, CCND2, CDK5RAP2, TFIP11, TNFAIP3, LRRC41, WEE1, KCTD12, KLHL42, SLITRK5, TSPOAP1, ZNF93, TAF4, HIP1R, GPNMB, CCNE2, KLHL15, ATP6V1B2, DFFA, SYT15, PPCS, TSPAN16, GOSR2, CALCB, FRYL, DNAAF4, FCHSD2, HLA-A, LRRK2, NUDT19, ZSCAN29, DRG1, FERMT1, MACIR, HHIPL1, ACIN1, DOCK4, RBFOX2, SLC22A25, FLT1, ADAMTS9, TMEM260, SSH2, ZSWIM8, GIT2, PCDHAC1, ZNF611, KLK10, NXT2, CLCC1, SRD5A1, HERC3, EPS15, ADNP, SFXN2, LRR1, DCLRE1C, NKIRAS1, AQP1, CDH1, TRAPPC13, ALDH3B2, SUV39H2, MARK1, UBE2H, DICER1, PODN, AK2, FBXO31, ALDH5A1, ADAM11, POLE3, RAI2, ZNF304, CPSF6, LIPG, CLIP1, PCDHB5, KTN1, IGF2BP3, BRWD1, ATPAF2, ARB2A, DNER, GABPA, ANKRD50, CLASP2, GEM, BCCIP, PTGDR2, RIPK3, PSEN1, SRP19, MR1, PARVA, PLEKHH2, ZBTB47, GAB1, NAXD, GPRC5C, JADE2, FAM171B, TMEM53, SLC12A5, SORT1, RBM3, ERBB2, BCL7B, NSFL1C, NAAA, MSS51, FAM234A, YPEL3, PHF19, RFX7, PPP2R5E, PNOC, CPXM1, REEP3, FAM3C, GPBP1, RANBP9, PRIM2, GPN3, ATP7A, VCP, DDX18, ORMDL3, DLL1, TFAP2A, AFF4, AGGF1, DEFB129, UFM1, CALD1, SEMA3A, SNX18, FBXL20, NR3C1, MKI67, CD47, NCOA1, CAMK2G, CCDC110, PATZ1, TRUB2, GATAD1, ANXA13, FGFR2, PSMA2, PHF7, WDR7, TOR1AIP1, CASP4, USP53, DR1, IGF2BP2, ELP2, FOXP2, FBLIM1, C1RL, STAU2, EYA4, MAN1A2, TRIAP1, XYLT1, MAT2A, RHOT1, AKAP11, DENND3, CTSB, IHO1, NBPF8, ECE1, NRK, FRAS1, C22orf31, CREBL2, MAPDA, PAOX, LRRK1, CTDSPL, SMPX, FZD8, RNF4, PRPF40B, PTPN9, TMPO, TRPM8, GSTCD, CATSPERT, ARHGEF10L, ARF4, DOP1A, ZNF367, GCNT1, MED23, ACSL3, PDGFC, CHERP, LRIG3, SPATA6L, CCDC91, TMBIM4, KCTD18, COL9A2, RABGAP1, MRPL19, KRTCAP2, RSU1, ZNF709, SUPT7L, SEC23IP, PABIR1, MSRB3, KRT23, CSMD1, SLFNL1, CDH3, SLC25A26, SAMD8, CTNNA3, SENP6, SPOUT1, RTP1, SLC25A46, SLC25A17, SH3KBP1, PIK3C2A, SLC3A1, NTRK2, DDX42, CTH, CNR1, RRAS, PAWR, COX6A1, ADAT2, TBC1D5, SLC39A3, TOMM70, GPM6B, ANKRD34C, SAFB, TMEM132B, ARHGAP5, PEX3, TOX4, TCP11L1, CHODL, LIPA, SMC6, TCP11L2, ABCC5, TCTA, SLF1, SLC35D2, HP1BP3, SLC71A1, JADE3, PTGFRN, LPP, SLC22A16, PIK3C3, KREMEN1, TMEM208, PIEZO2, RCN2, PWWP2A, USP35, SUCLG1, SLC45A2, UBE2E1, SRGAP3, TLR7, MAP3K1, CEP78, BAZ1B, CACNB2, SCLY, DISC1, GPR173, GTF2A2, PIGF, SNX6, DYNLRB2, IPO5, ZNF347, SMURF2, DYNC1LI2, FUT4, SMARCC2, CBX2, EOMES, GTF3C1, AKIP1, RRP12, SPART, BBX, GDAP2, PALLD, SYNCRIP, LCK, PDSS2, CETN3, ANKRD37, FNDC3A, KLHL4, PPP1R27, USP13, PLPP1, RAB5C, SPIN1, KLHDC2, SLC25A25, AMD1, APOL4, MARCHF5, CA13, BHMT2, TK1, AP3S1, SCP2, FMOD, NIN, TNFSF4, CTNNA1, MTHFD2L, CRKL, GLRB, ADAMTS4, TRIB2, ZCCHC3, RTKN2, TPP1, CYP2S1, CASP7, HIF1A, CTSF, TIFAB, TRIM8, VCF1, PTGER3, CFAP58, PPP2R1B, USP24, HOXD13, ZFP62, ELAPOR1, HSF2, TTLL11, KMT5B, BBS9, NFKBIZ, TTN, MOSPD2, TMT1A, PLPP4, RNF103, CLOCK, WSB1, TBC1D22B, MAP2K3, HCFC2, SLC2A3, SNRPD3, PARVG, NREP, IRF2, RAB1A, MASP1, ATG3, FAM8A1, ASXL1, ADAMDEC1, TLN2, PDCD6, LRRCC1, RBM4B, FNDC3B, YRDC, CDK2, RAB11FIP5, ARHGAP42, ADGRA3, SLC2A13, CCDC40, ANXA7, CLEC2D, POGZ, GORASP2, PUS7L, NTRK3, PGCKA1, PLEKHA6, EPC2, MYLK, PCYT1A, CAMK2N1, MAPK1IP1L, UBFD1, CCDC117, EPDR1, OTUD4, TSC22D3, ILRUN, ZNF510, ZNF627, UBE2D3, ZNF276, DACH2, PTPRG, PFDN4, INO80, BNIPL, CCT5, BATF2, ATP9B, TCIM, NSMCE4A, DST, ZBTB2, NDUFAF7, EFCAB5, SETX, BCL2L10, TJP1, COMMD4, RBFOX1, FGD6, RAB3GAP1, PPFIA1, RBM15, CPAMD8, SHC1, LCORL, FXYD6, GPHN, ZNF559, CYP1A2, PPP6C, PRSS23, DMRT1, METTL21A, PRKAR2A, PBX3, PHLDB2, ZNF280B, SON, PCLAF, SCN4B, VPS13A, GNAS, ZCWPW1, MLH3, PATJ, TTC23, DLC1, SEC63, TRMT13, MLLT6, ZNF554, HACE1, PLOD3, ARMCX3, HSDL2, SH3BP4, SCN5A, TBC1D22A, PYROXD1, CMKLR1, POGLUT2, UBR1, ZNF398, WDR82, CNOT6L, CAP1, ARCN1, SAFB2, SACK1H, ELOVL5, MTERF1, SRXN1, COL5A2, PHF20L1, SLC12A8, TTC23L, MAFB, ZNF540, EVA1A, ALB, TRAF5, CAMSAP2, ANKRD28, BIVM, CHRNA6, UBL5, ADCK1, CORO2A, ATP10B, LRRC37A2, CHPT1, PABPC4, DEUP1, FER1L5, LMO4, MAP4K3, EBF3, LRRC8D, MBD5, GPRIN2, GPRIN3, ZNF704, DNMBP, DCUN1D4, PID1, FAM216B, HAPSTR1, TBC1D1, DNAJC1, VLDLR, ANKDD1A, TOMM20, SLC35A3, POFUT4, FGF12, SIGLEC15, CDC25C, EXOSC9, LAMA3, PIWIL1, TRIM4, TENM4, PTCD2, AVPR1A, MMAA, MINAR1, MAGI1, ARL13B, PYHIN1, STK24, PPP1R10, SPAG1, HEATR5A, FGFR3, SEC24C, UQCRB, RLF, CTDSP1, PARK7, SLC25A27, PCDH9, KCNH8, RGS4, PUM1, PIAS3, ANKRD16, ARHGAP12, DIP2C, LMBR1, CYRIA, TMEM38B, BBS2, RXFP1, DCPH1, KIT, RGMA, YLPM1, HNRNPLL, MED9, PDIK1L, RBM38, EPM2A, GPATCH2L, PDE5A, SMPD3, AR, TRIM9, YPEL5, RIT1, LSM14B, PHKB, CDC42, CEP128, UPK1B, SNCA, HMGN2, HOXA9, PRR23E, MMP26, KCNMB1, ARRDC1, CD86, UBE2D1, RASA1, MBOAT2, IL13RA1, GPR137B, ADAMTS18, SMAP2, KCTD5, RCOR1, SOWAHA, PRDM6, GLS, BEX1, ABHD4, WDR5B, ALCAM, CYP4X1, CACYBP, CYREN, C1QTNF7, ADPRH, NOL8, SELENOS, MUC20, GNA11, TAF5L, HS6ST2, UBL3, FARP1, DPY19L3, DNM1, RORA, DPP10, ESR1, UBE2Z, ASXL2, H2AZ2, ST6GALNAC5, CEP72, CDCP1, DNAAF9, RNF138, PLEKHA8, RANBP17, PRELID2, RNF145, SEH1L, UBE2K, XPNPEP1, PAIP1, ITM2B, ZWILCH, SOCS5, ARF6, MBNL2, IFNAR2, AHR, ERGIC2, PKNOX1, ENDOD1, VPS35, BCAR3, TOM1L1, CFAP69, CALHM4, DUSP5, C9orf78, CTNNBL1, CCT2, RTL9, ATP8A1, COQ10B, RGS12, CASP8, PITPNC1, PTPRC, BCKDK, SNX10, LETM1, FOXRED2, IPMK, PCSK6, ABCC3, FAM91A1, LST1, PBX1, SIX4, REEP1, CD2, COG1, LACTB2, CFHR2, GALNT13, DZIP3, KHDC4, SLC30A8, AMDHD1, NOVA1, KCNIP1, PARD6B, ZNF148, TMEM25, EIF4B, PFKFB2, ZNF804A, PURA, GPM6A, SH2D6, WDR70, AGO3, ANK3, HMGCL, PDIA4, PTGES3, SPICE1, ABCA1, PDE1A, SYNJ1, SPIDR, WDR27, PPM1K, CCPG1, NDFIP1, ZBTB3, NFATC3, DUSP10, VPS13D, NDFIP2, PAPSS2, POLR3H, CSDE1, FAM117B, MEF2D, EPHA4, CLSTN1, NDUFC2, TAGLN3, ANGPT2, LYST, TRUB1, SNX13, EGLN2, NRG1, GNG2, NT5C3B, ZNF706, SIM2, ATRNL1, NR1I2, TIAL1, KCNH5, NUMA1, FLT4, ARHGAP21, REXO2, ITGA2, SELENOF, STK39, MAP4, COPS8, MAK16, GSE1, THAP10, DAB2, CCDC43, FBXO8, REV3L, LPAR3, TMEM230, CDS2, PARPBP, SH3BGRL2, ARG2, MAEL, EIF4G3, STK17A, ZFP90, ALDH1A2, YBX3, SRSF2, MLLT3, VSNL1, IREB2, MAP2K6, ERICH3, KLHL28, TMTC3, CD44, UBA6, ZNF592, ZHX2, SLC9C2, NEO1, GABRB1, SHROOM3, ATP9A, TESC, ST13, UPRT, ST7, ZFPM2, ABCC9, PTPRE, TNFRSF1A, UBASH3B, GALE, DDX51, TTLL12, KDM7A, RFC4, PLLP, RAD51B, ZNF501, WDR6, STAT6, CIMIP2B, KHDRBS3, BBOF1, PARP11, DEPDC1, NIPSNAP3B, FKTN, PRKACB, SUMO1, RBM18, DIRAS2, TOR1B, R3HDM1, RBBP6, ANKIB1, TCF7L2, SLC25A28, KCNH7, ODAD4, RFESD, MOSPD1, TNS1, AQP9, ZNF341, CAMKK2, ROBO1, NSUN7, FBXL12, RABEP1, MRPL58, SNRK, WDFY3, ZNF169, GNPDA2, VPS54, GIGYF2, ICE2, BCL10, SLC10A7, SPATA1, UTP4, IGSF1, FJX1, ATXN7L1, EMSY, PODNL1, OGG1, MYG1, OSBPL11, ZCCHC24, SOX12, MEX3D, NFATC1, PCGF1, ELSPBP1, SORBS3, NUDT4, FOLH1, PDZD2, SLC12A6, TMOD3, MAP2K4, PCID2, ZNF212, ERLIN1, AP3S2, SMG1, DNAJC16, SCD5, INPP5F, TSC22D4, REG3G, KLLN, EP300, IL1RN, KPNA4, PRPF38B, TIMCC, EPHA5, MED14, PLEKHS1, MRPL35, STXBP3, WWP2, TMEM14B, SPINDOC, COPA, THUMPD3, SLC30A5, FBXO28, RAD51C, TMEM64, CTIF, ARFGAP1, FAM120C, RBBP8, SEPHS1, FIGN, MACF1, FBP1, USP6, VPS13B, LNPEP, TRIM2, ECHS1, BTC, STARD7, F3, SORBS2, PTPN18, UBE2W, CYLC2, CLCN6, CHCHD1, KLF4, FAM135A, CADM2, ABLIM3, AEBP2, RNASEL, VWA5A, DHX35, HNRNPA1, PPM1B, VTCN1, MRPL18, UTRN, PFKFB4, PCDHB4, MAP10, ARFGEF2, CDC42SE2, RNF157, LSM14A, MASTL, WBP1L, UBE4B, SPINK5, ZSCAN32, ATP8B3, SANBR, STAM2, PRKX, MORC4, KGD4, FGF1, STK40, OTUD6B, TEX2, SLC2A12, GLI3, HMBOX1, HMGB1, KRABD5, GOLGA8A, JTB, UQCRQ, FANCI, SPATS2, SPTSSA, HNRNPR, EOLA1, GRHL1, SF3B6, SEMA6A, ATM, NEURL1, DNAJC5, ITPR1, HOXD8, KCND2, RAP1A, SEMA6D, HTRA3, TIMM23, ATP1B3, SRGN, KLF2, SRSF3, EDEM3, ANKRD44, PDCD7, SLC22A3, RNF43, PELI3, DECR2, PNPT1, RAB9A, EHMT1, ZNF655, HAGH, SLC39A8, ASTN1, PRKD3, HLA-F, NRP1, ZIC2, PACSIN2, ALG9, FBXO33, GPX2, RUNX1, VPS52, TXNDC17, FBXL3, PSME4, GNL3L, MPL, POLR3F, SCLT1, ZNF587, ESCO2, AQP3, HDIP1, TRADD, CRB1, APOBEC4, ZFAND4, ADCYAP1, PRP4K, PTPN13, PCGF2, MTMR4, YBX1, LCA5, YAP1, NAE1, CSTPP1, GCM2, ATP8B2, ANXA5, OLFML2B, SATB1, NEDD9, TRIOBP, GBF1, NOAZFP, FOXH1, CYP19A1, IMPACT, SCAF8, SLC60A1, SMARCA2, SDC4, UNG, LPIN1, SLC27A2, DYNC1I1, ACACA, TMEM50B, SMC2, ERICH1, MYRF, KIF11, ZSCAN30, SLC46A3, DNAJC8, ADD2, RNF6, NR2C1, LGALSL, TPPP3, MBNL1, THBD, C6orf47, EXOC4, SAR1A, OSBPL8, IPO11, CYP39A1, IL10RB, RIMS2, BPIFA3, MEF2C, UBP1, DIPK2A, TPM3, ARID2, MAGI3, CUL4B, INPP5D, EZR, CCDC69, PM20D2, RAB2B, EDA, GPALPP1, HTR2A, TCEA2, NCOA3, SOX9, KLF6, ELOVL1, WDFY2, USP32, RNF8, GMPR, TSPYL1, PDE8A, NT5DC2, TCP1, ACTL6A, YTHDF3, ARMC1, SLC35B4, CCDC191, SNAPC3, FIRRM, PNN, SEPTIN6, PDE7A, KIAA0586, ZBTB14, HLF, TAF1, CNIH3, OSBPL9, PTGER2, PDE4D, FMN1, DBI, SCEL, IFT38, CMTM6, PI4K2A, UQCC1, E2F5, TIPARP, KLHL32, ENSA, CEP68, HMGCS1, OGA, ID4, PHC2, MYO1C, HIVEP2, CAD, TDRKH, ATPAF1, ARFGEF1, B3GAT2, XK, THNSL2, DELE1, ETV6, PEX7, CEP57, ZNF407, SMIM12, VPS18, AS3MT, RGS7, POFUT1, GRM1, FBN1, SKP1, ADAMTS13, OR51E1, B4GALT7, SSTR2, FAM114A2, TTC33, ACACB, BLZF1, STXBP5, KLHL20, DRC8, SLC23A2, TWF1, COQ9, CCNG1, JMY, ZW10, LEMD3, PPFIA4, PPP6R3, LRRFIP1, ARNT, C11orf21, OSBP2, CD46, RAB5B, GSPT1, SHISA3, INPPL1, SUCO, NBEAL1, IFT122, RAB38, IKBKE, PRXL2B, TXNRD1, EIF2AK4, RASGRP3
Column: pone.0022508.s007.xls-Tissue_7A-miR-18btgts_M

Genes (83): VRK2, SOX2, RNMT, LARP6, ARMCX1, BZW1, SPAG17, SRSF11, CHN2, UBQLN2, WDR6, IFT81, SPATS2, BMAL1, DDX11, SDC2, TP53BP2, PARP16, ANO1, HOXA3, PCDH9, PARP2, NREP, TPD52L1, LRRC1, CCDC102B, MCF2, MID1IP1, SLC41A2, GPX3, TNFRSF10B, HNRNPD, EFHD2, KANK2, FAM171A1, MAEA, PPP4R3A, EOMES, PNPLA6, TRMT11, PPP3CB, ERAP1, RORB, ZNF611, PTGR3, MANBAL, FBXO33, GALNT10, KLHL18, CNKSR2, SF3B1, VEGFA, SLC35E1, NR2F2, STX12, ACSS2, PEX5, VPS45, IRS2, CPQ, PIK3R2, TSC1, ADAM9, ZBTB35, CDKN2AIP, PURA, GRIA2, EXOSC3, HERPUD1, SMURF2, PDZRN3, RBPMS, AAK1, TNRC6A, ZDHHC16, TNFRSF11B, PIGT, SLC39A6, PLXNB2, B4GALT4, HLA-F, ADAMTS9, PTPN9
Column: pone.0022508.s007.xls-Tissue_7A-miR-126tgts_M

Paper: PMC3141058 (part 2 of 8)
